Paper: PMC9965152
Source: Rummagene, which extracts columns of genes from supplementary tables. Genes are given as human symbols even where the study used another organism, and not in the table's order.

Column: ijms-24-03213.nxml--Gene_Symbol
Caption: upregulated and ITGA11 was significantly downregulated. We also characterized the functions of these proteins (**Table 1**)  Identification of the molecule relative to wound healing in lampreyARP2/3ACTB2COL2A1DOCKFAK1FGF9ITGA11ITGA8PDGFRARRAS2RAC1RHOAVAVA3
Genes (9): COL2A1, FGF9, ITGA11, ITGA8, PDGFRA, PTK2, RAC1, RHOA, RRAS2
